Gene lists read by software from the paper's tables and supplementary files (Rummagene). Names were converted to human gene symbols, whatever the organism studied; row order is not kept.

Genes (14): CARTPT, FTO, IL10, IL6, IRX3, NPY, POMC, PPARG, SCD, SCD5, TBX1, TMEM26, UCP1, ZIC1
Column: mmc1.docx-2-Gene
Caption: Supplementary material

Paper: PMC6354701
